Source: Rummagene, which extracts columns of genes from supplementary tables. Genes are given as human symbols even where the study used another organism, and not in the table's order.

Genes (44): FAM3C SH3BP1 TNFSF11 ADAM12 ICOSLG PTX3 GP2 CTSF MAMDC2 FCRL1 EDIL3 CTSC GAST KITLG PCSK9 ART3 PDGFC NOMO1 IL7R HSD17B14 SEPTIN8 CPA4 ARL2BP WFIKKN1 CXCL17 IGDCC4 CEACAM16 STAB2 GZMB MMP7 UMOD IGFBP2 HAVCR1 CHGA PTPRF CEND1 TFF3 KLK4 IL15 CLSTN1 LRRC37A2 APOD CEACAM5 GASK1A
Column: 12933_2026_3083_MOESM1_ESM.xlsx-S7-Table_S7_Summary_statistics_of_the_selected_prognostic_proteins_including_distribution_characteristics_and_imputation_percentage; 12933_2026_3083_MOESM1_ESM.xlsx-S8-Unnamed_1; 12933_2026_3083_MOESM1_ESM.xlsx-S9-Table_S9_Prior_biomarker_designations_from_MarkerDB_2_0_for_selected_prognostic_proteins

Paper: PMC12903690
